Paper: PMC5486014
Gene lists read by software from the paper's tables and supplementary files (Rummagene). Names were converted to human gene symbols, whatever the organism studied; row order is not kept.

Column: ijms-18-01191.nxml--Protein
Caption: file S2. The top 10 nodes ranked by centrality values have been summarized in **Table 5**  The top 10 proteins ranked by centrality valuesPRKCBAPPDPYSL2NOTCH1CREB3MDM2PRKCAPRKAR2ADLG4ATP2B4
Genes (10): APP, APPBP2, CBX5, DLG2, GSK3B, ITGB5, MKI67, NUMB, PRKCB, SCN5A

Column: ijms-18-01191.nxml--Radiality
Caption: file S2. The top 10 nodes ranked by centrality values have been summarized in **Table 5**  The top 10 proteins ranked by centrality valuesPRKCBAPPDPYSL2NOTCH1CREB3MDM2PRKCAPRKAR2ADLG4ATP2B4
Genes (10): AP1M1, APP, FN1, ITGA2, ITGB3, ITGB5, NUMB, PRKCB, RLF, SCN5A

Column: ijms-18-01191.nxml--Betweenness
Caption: file S2. The top 10 nodes ranked by centrality values have been summarized in **Table 5**  The top 10 proteins ranked by centrality valuesPRKCBAPPDPYSL2NOTCH1CREB3MDM2PRKCAPRKAR2ADLG4ATP2B4
Genes (10): APP, APPBP2, BTRC, DLG2, GSK3B, ITGB5, MKI67, NUMB, PRKCB, SCN5A

Column: ijms-18-01191.nxml--Degree; ijms-18-01191.nxml--Eigen_Vector
Caption: file S2. The top 10 nodes ranked by centrality values have been summarized in **Table 5**  The top 10 proteins ranked by centrality valuesPRKCBAPPDPYSL2NOTCH1CREB3MDM2PRKCAPRKAR2ADLG4ATP2B4
Genes (10): ADRA1B, AGA, AP1M1, ATM, FN1, ITGA2, ITGB5, PEG3, RLF, SCN5A

Column: ijms-18-01191.nxml--Stress
Caption: file S2. The top 10 nodes ranked by centrality values have been summarized in **Table 5**  The top 10 proteins ranked by centrality valuesPRKCBAPPDPYSL2NOTCH1CREB3MDM2PRKCAPRKAR2ADLG4ATP2B4
Genes (10): APP, BTRC, CBX5, DLG2, GSK3B, ITGB5, MKI67, NUMB, PRKCB, SCN5A

Column: ijms-18-01191.nxml--Bridging
Caption: file S2. The top 10 nodes ranked by centrality values have been summarized in **Table 5**  The top 10 proteins ranked by centrality valuesPRKCBAPPDPYSL2NOTCH1CREB3MDM2PRKCAPRKAR2ADLG4ATP2B4
Genes (10): APP, ATP2B4, CREB3, DLG4, DPYSL2, MDM2, NOTCH1, PRKAR2A, PRKCA, PRKCB
